Source: Rummagene, which extracts columns of genes from supplementary tables. Genes are given as human symbols even where the study used another organism, and not in the table's order.

Genes (35): CELF2, DDX17, DHX8, DKC1, EIF3B, EIF3C, EIF3M, ERCC4, GAPDH, GBP2, HAT1, HSPD1, PABPC3, RPL21, RPL23, RPL27, RPL35, RPL36, RPL36A, RPS10, RPS11, RPS15, RPS18, RPS19, RPS2, RPS26, RPS3A, RPS4X, RPS9, SEC24B, SEC63, SMPD2, SRPK1, SRSF4, TRA2B
Column: mbio.02669-25-s0002.xlsx-Table_S2_B-Unnamed_2

Paper: PMC12607714
